Source: Rummagene, which extracts columns of genes from supplementary tables. Genes are given as human symbols even where the study used another organism, and not in the table's order.

Genes (834): ABCB4 ABCB9 ABCC2 ABCD1 ACADVL ACOT7 ACOX2 ACP5 ACSL4 ACTG2 ADAM19 ADAMTS9 ADAP1 ADGRG1 ADGRG6 ADISSP ADM ADRB2 AFG3L2 AGAP3 AGK AHNAK AHR AIF1L AIFM1 AIM2 AK5 AKAP7 ALCAM ALDH1A3 ALDOC AMDHD2 AMMECR1 ANAPC13 ANG ANGPTL2 ANGPTL4 ANGPTL7 ANKRD37 ANKS1B ANXA1 ANXA2 AP5M1 APAF1 APLP2 APOE APOLD1 APP ARHGAP24 ARHGEF10 ARHGEF2 ARMCX3 ARPC5 ARRB1 ARRDC3 ARRDC4 ARSJ ARSK ART3 ASAH1 ASCC2 ASNS ASRGL1 ATF4 ATL1 ATP1B1 ATP2B4 ATP5MC1 ATP6V0D1 ATP6V1B2 ATP6V1C1 ATP9A ATXN1 AURKB AXL AZGP1 B4GALT6 BAIAP2L2 BANP BCL6 BDNF BEND6 BEST1 BIRC2 BIRC7 BNIP3 BPGM BRSK1 BTG1 BTN3A2 C5orf15 CA14 CA5B CA8 CA9 CABLES1 CADM1 CADM4 CAPG CAPN3 CARD10 CARS1 CAV1 CAV2 CAVIN1 CAVIN3 CBX5 CCDC9B CCL28 CCN1 CCN2 CCN5 CD14 CD151 CD83 CDC25A CDC50A CDCA7 CDH11 CDH2 CDK19 CDK2 CDK6 CDKN1A CEACAM1 CENPM CEP70 CERK CES1 CHCHD10 CHCHD6 CHIC2 CHKA CHRNA1 CILK1 CITED2 CKB CKMT2 CLASP1 CLCN7 CLDND1 CLEC2D CLIP1 CLIP3 CLN5 CMTM7 CNN2 COASY COL11A1 COL13A1 COL5A1 COL5A2 COQ3 CPN1 CPQ CRADD CREB5 CRELD2 CRIM1 CRIP2 CSRNP1 CSRP1 CSRP2 CST3 CTDSPL CTHRC1 CTNNAL1 CTNS CTSD CTSH CTSL CUBN CXCL1 CXCL5 CXCL8 CYB561A3 CYP1B1 CYP27A1 CYP4B1 DACT3 DAP DBNDD1 DBNL DCBLD2 DCN DCT DCTD DDA1 DDAH1 DDIAS DDIT4 DENND2D DEPDC7 DHCR24 DHCR7 DHRS3 DIPK1B DIPK1C DIPK2A DISP1 DKK1 DKK3 DNM1L DNTTIP1 DPH2 DPYSL4 DUSP5 DYNLT3 DYRK4 E2F3 E2F7 EAPP EBP EBPL ECI2 EEF1A2 EFEMP1 EHBP1 EI24 EIF4EBP2 ELL2 ELOA ELOVL6 EMP1 ENC1 ENO2 ENPP1 ENTHD1 ERBB3 ERI1 ERO1A ERRFI1 ESYT2 EVI5 EZR FAM107B FAM114A1 FAM167A FAM167B FAM174B FAM174C FAM216A FAM81A FAM86B1 FANCB FANCE FAT1 FBXO32 FCRLA FCRLB FEZ2 FHDC1 FHL2 FHOD3 FJX1 FLNB FLRT1 FLRT3 FNIP2 FOXM1 FOXN3 FOXRED2 FRMD4A FRMD6 FSCN1 FTH1 FXYD5 FZD9 G3BP1 GADD45B GAPDHS GARRE1 GAS7 GATAD2A GBA1 GBE1 GDF15 GEMIN6 GGCT GLA GLG1 GLIPR1 GLMP GLRX GMFB GMPR GNG2 GNPDA1 GNPTAB GOLIM4 GON7 GOT2 GPM6B GPN2 GPNMB GPR137B GPR143 GPRC5A GPSM3 GPT2 GRAMD4 GSTM1 GSTO1 GULP1 GYG2 GYPC H2BC5 HAGH HAGHL HCFC1R1 HEG1 HERC5 HES6 HEY1 HEY2 HILPDA HLA-B HMGCS1 HMOX1 HNRNPC HPDL HPS4 HRK HSPA13 HSPA2 HSPE1 HTR2B HYOU1 ID1 ID3 IDH1 IDH3A IER3 IFITM3 IFNGR1 IFNGR2 IGF2BP2 IGF2BP3 IGFBP1 IGFBP5 IGFBP7 IGSF11 IGSF3 IL11 IL11RA IL1RAP IL6 IL7R IMPDH1 INSIG2 IRF2BPL IRF4 IRS1 IRS2 ITGA3 ITGA6 ITGAV ITGB1 ITGB1BP1 ITGB8 ITM2B ITPKB JUN KCMF1 KCNG1 KCNIP3 KCNN4 KDELR3 KDM3A KHDRBS3 KIAA0930 KIAA2013 KIF13B KITLG KLF9 KLHL7 KRCC1 KRTAP19-1 KYNU LAMA4 LAMB1 LAMC1 LAMP2 LARP6 LCE2A LHFPL6 LHPP LIG1 LIMA1 LIMS2 LOX LOXL3 LPP LRPPRC LSM10 LSS LTBP3 LURAP1L LY96 LYAR LYPD1 LYSET LYST LZTS1 M6PR MACF1 MAF MAFF MAN2B2 MAP1B MAP3K11 MAP3K5 MAP3K7 MAP3K7CL MAP4K5 MATN2 MB21D2 MBNL2 MBOAT1 MBP MCOLN2 MED10 MEGF10 MERTK METRNL MEX3B MFSD12 MIA MICAL1 MIMS2 MITF MLANA MLPH MMACHC MME MOCOS MOSPD2 MOXD1 MPC1 MRPL20 MRPL34 MRPL44 MRPS15 MRPS2 MRPS6 MRPS7 MRTO4 MSANTD3 MSC MSRB3 MTURN MVP MXD4 MYADM MYH9 MYL6 MYLK MYOF NAGPA NARS2 NAV2 NAV3 NBEA NBL1 NBPF10 NBPF20 NCEH1 NDRG1 NDUFAF4 NDUFS3 NEDD4L NEU1 NFE2L3 NFIB NGF NIPAL1 NIPAL3 NIT2 NLGN1 NME2 NOAZFP NOP16 NOP2 NOPCHAP1 NPPC NQO1 NR2F1 NR2F2 NR4A2 NREP NT5E NTM NTNG1 NUCB2 OCA2 OCIAD2 OSBPL10 OSBPL9 OSTM1 OTOGL OTUD1 OXSR1 P4HA1 P4HA2 PAEP PAPSS2 PAWR PDE7B PDE9A PDLIM7 PDSS1 PDZRN3 PEG10 PEPD PERP PGM3 PHACTR1 PHB1 PHLDA2 PHLDB2 PHTF1 PIR PITPNC1 PLAAT1 PLAT PLAUR PLCB1 PLK2 PLOD1 PLOD2 PLOD3 PLP2 PLPP1 PLPP3 PLSCR1 PLSCR4 PLXNB2 PLXNB3 PMAIP1 PMEL PMEPA1 PNKD POFUT2 POLR1D POM121C PON2 POR POU3F2 PPARGC1A PPFIBP1 PPP1R18 PPP1R3C PRADC1 PRKCA PRKCD PRNP PRR5 PRSS12 PRSS23 PRUNE2 PSEN2 PSMB10 PTGS2 PTPRF PTPRZ1 PTTG1IP PYCR1 PYGB QDPR QPRT QSOX1 RAB13 RAB27A RAB33A RAB38 RAB3IL1 RABAC1 RAC2 RAPGEF5 RAPH1 RARRES1 RASA1 RBM14 RBM7 RCAN1 RCN3 RDH10 RDX RENBP RETSAT RFLNB RGS1 RGS12 RGS2 RHBDF1 RHOJ RHPN2 RIOK3 RIPK4 RLN2 RNASE4 RND3 RNF128 RNLS RPL29 RPL36 RPS15 RPS29 RPS6KA5 RPS7 RRAGD RRAS RRAS2 RRP12 RTN4 RUNX1 S100A10 S100A16 S100A6 S100B SAMD5 SAMM50 SATB2 SCARB1 SCG2 SCG5 SCHIP1 SCIN SDC4 SDCBP SDF2L1 SEC24A SEL1L3 SEMA3B SEMA3C SEMA6A SENP7 SERPINB6 SERPINB8 SERPINE2 SERPINH1 SERTAD1 SETD9 SETDB2 SFXN4 SGCD SGIP1 SH3BGRL3 SH3PXD2A SH3PXD2B SH3RF1 SHC4 SIPA1L2 SIRPA SKP2 SLAMF9 SLC16A10 SLC16A3 SLC18B1 SLC1A3 SLC20A1 SLC24A5 SLC25A22 SLC25A24 SLC25A25 SLC25A43 SLC26A11 SLC26A4 SLC27A3 SLC2A1 SLC2A3 SLC31A1 SLC35F5 SLC37A3 SLC38A2 SLC38A8 SLC3A2 SLC43A3 SLC44A1 SLC44A2 SLC45A2 SLC5A4 SLC6A12 SLC6A17 SLC7A2 SLC7A5 SLITRK2 SLITRK6 SMARCA1 SMN1 SMTN SNAI2 SNRNP25 SNTB1 SNX16 SNX29 SOCS2 SORBS2 SORT1 SPAG4 SPATA7 SPATS2L SPOCK1 SPR SPRING1 SPRY2 SPTSSA SRGN SRPK2 SRPRA SRPX2 SSRP1 SSU72 ST3GAL5 ST3GAL6 ST7 ST8SIA5 STAMBPL1 STARD13 STC1 STC2 STOM STX2 SUB1 SUMF2 SUN2 SVIL SYNE2 SYT11 SYTL2 TAF6L TAGLN TAGLN2 TANC2 TANGO2 TANK TATDN1 TBC1D16 TBC1D7 TCEAL3 TCN1 TDRD3 TDRD7 TFAP2C TFF3 TFPI TGFA TGFBI TGFBR2 THBS1 TIMP3 TM4SF19 TMED4 TMEM107 TMEM138 TMEM140 TMEM158 TMEM38B TMEM45A TMEM97 TMX4 TNC TNFAIP6 TNFRSF12A TNFRSF14 TNFRSF19 TNFRSF1A TNFRSF21 TNFSF12 TNIK TOM1 TOMM22 TPCN2 TPM1 TPM4 TRAF3IP2 TRAPPC2L TRIM4 TRIM44 TRIM63 TRPV2 TSC22D1 TSC22D2 TSHZ3 TSPAN10 TSPAN31 TTC3 TTC31 TTF2 TTLL7 TTYH2 TUBB2B TUBB6 TULP4 TWIST1 TXNDC15 TXNIP TYRO3 TYRP1 UAP1 UAP1L1 UBL3 UBR4 UFM1 UROS USP53 VAMP2 VARS1 VAT1 VCAN VEGFA VEPH1 VKORC1 VPS8 WDR41 WDR54 WDR72 WDR91 WFDC1 WFS1 WWTR1 XPO5 YEATS2 YPEL5 ZCCHC14 ZCCHC24 ZFYVE16 ZFYVE21 ZNF106 ZNF689 ZNF703 ZP1 ZSWIM6 ZYX
Column: 41598_2017_11366_MOESM2_ESM.xls-A02_shMITF_UP_AND_DOWN-Symbol
Caption: MITF and BRN2 transcriptional control were differentially expressed in individual cell lines (Supplementary Tables **S1**)  Supplementary Table S1

Genes (800): ABCB4 ABCB9 ABCC2 ABCD1 ACADVL ACOT7 ACOX2 ACP5 ACSL4 ACTG2 ADAM19 ADAMTS9 ADAP1 ADGRG1 ADGRG6 ADM ADRB2 AFG3L2 AGAP3 AGK AHNAK AHR AIF1L AIFM1 AIM2 AK5 AKAP7 ALCAM ALDH1A3 ALDOC AMDHD2 AMMECR1 ANAPC13 ANG ANGPTL2 ANGPTL4 ANGPTL7 ANKRD37 ANKS1B ANXA1 ANXA2 AP5M1 APAF1 APLP2 APOE APOLD1 APP ARHGAP24 ARHGEF10 ARHGEF2 ARMCX3 ARPC5 ARRB1 ARRDC3 ARRDC4 ARSJ ARSK ART3 ASAH1 ASCC2 ASNS ASRGL1 ATF4 ATL1 ATP1B1 ATP2B4 ATP5MC1 ATP6V0D1 ATP6V1B2 ATP6V1C1 ATP9A ATXN1 AURKB AXL AZGP1 B4GALT6 BAIAP2L2 BANP BCL6 BDNF BEND6 BEST1 BIRC2 BIRC7 BNIP3 BPGM BRSK1 BTG1 BTN3A2 CA14 CA5B CA8 CA9 CABLES1 CADM1 CADM4 CAPG CAPN3 CARD10 CARS1 CAV1 CAV2 CAVIN1 CAVIN3 CBX5 CCL28 CCN1 CCN2 CCN5 CD14 CD151 CD83 CDC25A CDC50A CDCA7 CDH11 CDH2 CDK19 CDK2 CDK6 CDKN1A CEACAM1 CENPM CEP70 CERK CES1 CHCHD10 CHCHD6 CHIC2 CHKA CHRNA1 CILK1 CITED2 CKB CKMT2 CLASP1 CLCN7 CLDND1 CLEC2D CLIP1 CLIP3 CLN5 CMTM7 CNN2 COASY COL11A1 COL13A1 COL5A1 COL5A2 COQ3 CPN1 CPQ CRADD CREB5 CRELD2 CRIM1 CRIP2 CSRNP1 CSRP1 CSRP2 CST3 CTDSPL CTHRC1 CTNNAL1 CTNS CTSD CTSH CTSL CUBN CXCL1 CXCL5 CXCL8 CYB561A3 CYP1B1 CYP27A1 CYP4B1 DACT3 DAP DBNDD1 DBNL DCBLD2 DCN DCT DCTD DDA1 DDAH1 DDIT4 DENND2D DEPDC7 DHCR24 DHCR7 DHRS3 DIPK1B DISP1 DKK1 DKK3 DNM1L DNTTIP1 DPH2 DPYSL4 DUSP5 DYNLT3 DYRK4 E2F3 E2F7 EAPP EBP EBPL ECI2 EEF1A2 EFEMP1 EHBP1 EI24 EIF4EBP2 ELL2 ELOA ELOVL6 EMP1 ENC1 ENO2 ENPP1 ENTHD1 ERBB3 ERI1 ERO1A ERRFI1 ESYT2 EVI5 EZR FAM107B FAM114A1 FAM167B FAM174B FAM81A FAM86B1 FANCB FANCE FAT1 FBXO32 FCRLA FCRLB FEZ2 FHDC1 FHL2 FHOD3 FJX1 FLNB FLRT1 FLRT3 FNIP2 FOXM1 FOXN3 FOXRED2 FRMD4A FRMD6 FSCN1 FTH1 FXYD5 FZD9 G3BP1 GADD45B GAPDHS GARRE1 GAS7 GATAD2A GBA1 GBE1 GDF15 GEMIN6 GGCT GLA GLG1 GLIPR1 GLRX GMFB GMPR GNG2 GNPDA1 GNPTAB GOLIM4 GOT2 GPM6B GPN2 GPNMB GPR137B GPR143 GPRC5A GPSM3 GPT2 GRAMD4 GSTM1 GSTO1 GULP1 GYG2 GYPC H2BC5 HAGH HAGHL HCFC1R1 HEG1 HERC5 HES6 HEY1 HEY2 HLA-B HMGCS1 HMOX1 HNRNPC HPDL HPS4 HRK HSPA13 HSPA2 HSPE1 HTR2B HYOU1 ID1 ID3 IDH1 IDH3A IER3 IFITM3 IFNGR1 IFNGR2 IGF2BP2 IGF2BP3 IGFBP1 IGFBP5 IGFBP7 IGSF11 IGSF3 IL11 IL11RA IL1RAP IL6 IL7R IMPDH1 INSIG2 IRF4 IRS1 IRS2 ITGA3 ITGA6 ITGAV ITGB1 ITGB1BP1 ITGB8 ITM2B ITPKB JUN KCMF1 KCNG1 KCNIP3 KCNN4 KDELR3 KDM3A KHDRBS3 KIAA2013 KIF13B KITLG KLF9 KLHL7 KRCC1 KRTAP19-1 KYNU LAMA4 LAMB1 LAMC1 LAMP2 LARP6 LCE2A LHFPL6 LHPP LIG1 LIMA1 LIMS2 LOX LOXL3 LPP LRPPRC LSM10 LSS LTBP3 LY96 LYAR LYPD1 LYST LZTS1 M6PR MACF1 MAF MAFF MAN2B2 MAP1B MAP3K11 MAP3K5 MAP3K7 MAP4K5 MATN2 MBNL2 MBOAT1 MBP MCOLN2 MED10 MEGF10 MERTK METRNL MEX3B MIA MICAL1 MITF MLANA MLPH MMACHC MME MOCOS MOSPD2 MOXD1 MPC1 MRPL20 MRPL34 MRPL44 MRPS15 MRPS2 MRPS6 MRPS7 MRTO4 MSC MSRB3 MVP MXD4 MYADM MYH9 MYL6 MYLK MYOF NAGPA NARS2 NAV2 NAV3 NBEA NBL1 NBPF10 NBPF20 NCEH1 NDRG1 NDUFS3 NEDD4L NEU1 NFE2L3 NFIB NGF NIPAL1 NIPAL3 NIT2 NLGN1 NME2 NOAZFP NOP16 NOP2 NPPC NQO1 NR2F1 NR2F2 NR4A2 NT5E NTM NTNG1 NUCB2 OCA2 OCIAD2 OSBPL10 OSBPL9 OSTM1 OTUD1 OXSR1 P4HA1 P4HA2 PAEP PAPSS2 PAWR PDE7B PDE9A PDLIM7 PDSS1 PDZRN3 PEG10 PEPD PERP PGM3 PHACTR1 PHB1 PHLDA2 PHLDB2 PHTF1 PIR PITPNC1 PLAAT1 PLAT PLAUR PLCB1 PLK2 PLOD1 PLOD2 PLOD3 PLP2 PLPP1 PLPP3 PLSCR1 PLSCR4 PLXNB2 PLXNB3 PMAIP1 PMEL PMEPA1 PNKD POFUT2 POLR1D POM121C PON2 POR POU3F2 PPARGC1A PPFIBP1 PPP1R18 PPP1R3C PRKCA PRKCD PRNP PRR5 PRSS12 PRSS23 PRUNE2 PSEN2 PSMB10 PTGS2 PTPRF PTPRZ1 PTTG1IP PYCR1 PYGB QDPR QPRT QSOX1 RAB13 RAB27A RAB33A RAB38 RAB3IL1 RABAC1 RAC2 RAPGEF5 RAPH1 RARRES1 RASA1 RBM14 RBM7 RCAN1 RCN3 RDH10 RDX RENBP RETSAT RFLNB RGS1 RGS12 RGS2 RHBDF1 RHOJ RHPN2 RIOK3 RIPK4 RLN2 RNASE4 RND3 RNF128 RPL29 RPL36 RPS15 RPS29 RPS6KA5 RPS7 RRAGD RRAS RRAS2 RRP12 RTN4 RUNX1 S100A10 S100A16 S100A6 S100B SAMD5 SAMM50 SATB2 SCARB1 SCG2 SCG5 SCHIP1 SCIN SDC4 SDCBP SDF2L1 SEC24A SEL1L3 SEMA3B SEMA3C SEMA6A SENP7 SERPINB6 SERPINB8 SERPINE2 SERPINH1 SERTAD1 SETDB2 SFXN4 SGCD SGIP1 SH3BGRL3 SH3PXD2A SH3PXD2B SH3RF1 SHC4 SIPA1L2 SIRPA SKP2 SLAMF9 SLC16A10 SLC16A3 SLC1A3 SLC20A1 SLC24A5 SLC25A22 SLC25A24 SLC25A25 SLC25A43 SLC26A11 SLC26A4 SLC27A3 SLC2A1 SLC2A3 SLC31A1 SLC35F5 SLC37A3 SLC38A2 SLC38A8 SLC3A2 SLC43A3 SLC44A1 SLC44A2 SLC45A2 SLC5A4 SLC6A12 SLC6A17 SLC7A2 SLC7A5 SLITRK2 SLITRK6 SMARCA1 SMN1 SMTN SNAI2 SNTB1 SNX16 SNX29 SOCS2 SORBS2 SORT1 SPAG4 SPATA7 SPATS2L SPOCK1 SPR SPRY2 SRGN SRPK2 SRPRA SRPX2 SSRP1 SSU72 ST3GAL5 ST3GAL6 ST7 ST8SIA5 STAMBPL1 STARD13 STC1 STC2 STOM STX2 SUB1 SUMF2 SUN2 SVIL SYNE2 SYT11 SYTL2 TAF6L TAGLN TAGLN2 TANC2 TANK TATDN1 TBC1D16 TBC1D7 TCEAL3 TCN1 TDRD3 TDRD7 TFAP2C TFF3 TFPI TGFA TGFBI TGFBR2 THBS1 TIMP3 TM4SF19 TMED4 TMEM107 TMEM138 TMEM140 TMEM158 TMEM38B TMEM45A TMEM97 TMX4 TNC TNFAIP6 TNFRSF12A TNFRSF14 TNFRSF19 TNFRSF1A TNFRSF21 TNFSF12 TNIK TOM1 TOMM22 TPCN2 TPM1 TPM4 TRAF3IP2 TRAPPC2L TRIM4 TRIM44 TRIM63 TRPV2 TSC22D1 TSC22D2 TSHZ3 TSPAN10 TSPAN31 TTC3 TTC31 TTF2 TTLL7 TTYH2 TUBB2B TUBB6 TULP4 TWIST1 TXNDC15 TXNIP TYRO3 TYRP1 UAP1 UAP1L1 UBL3 UBR4 UFM1 UROS USP53 VAMP2 VARS1 VAT1 VCAN VEGFA VEPH1 VKORC1 VPS8 WDR41 WDR54 WDR72 WDR91 WFDC1 WFS1 WWTR1 XPO5 YEATS2 YPEL5 ZCCHC14 ZCCHC24 ZFYVE16 ZFYVE21 ZNF106 ZNF689 ZNF703 ZP1 ZSWIM6 ZYX
Column: 41598_2017_11366_MOESM2_ESM.xls-A02_shMITF_UP_AND_DOWN-ILMN_Gene
Caption: MITF and BRN2 transcriptional control were differentially expressed in individual cell lines (Supplementary Tables **S1**)  Supplementary Table S1

Genes (586): ABHD2 ABHD6 ACOT7 ACP5 ACSL4 ADAM19 ADARB1 ADD3 ADGRG6 ADRB2 AHNAK2 AHR AKAP12 ALCAM ALDH1A3 ALDH1B1 ALDH3A2 AMDHD2 ANAPC13 ANGPTL2 ANGPTL4 ANGPTL7 ANKRD9 ANKS1A ANXA1 APOD APOLD1 ARMCX2 ARNT2 ART3 ASAH1 ATP1B1 ATP6V0B ATRN AURKB AXL B4GALT6 BCAN BCAS4 BCL6 BHLHE40 BHLHE41 BICD1 BLVRA BNC2 BOLA2 BRSK1 BTG1 C1QTNF1 C1orf74 C3orf70 C5orf22 CABLES1 CADM4 CAPN5 CAPS CARD16 CASP1 CASP9 CAVIN1 CAVIN3 CBX6 CCN2 CCNA2 CD68 CD74 CDC25A CDC42EP5 CDCA7 CDH1 CDH19 CDH2 CDH7 CDK19 CDK2 CDK5R1 CDKN1A CDKN1C CDKN3 CDS2 CEACAM1 CEBPD CEMIP2 CES1 CHCHD6 CHD4 CLASP1 CLEC2D CLIC4 CLIP3 CMTM5 COASY COG5 COL11A1 COL13A1 COL4A1 COL5A2 COL8A1 COTL1 CPA2 CPEB1 CPN1 CPOX CRIP2 CSF2RA CSPG4 CSRNP1 CSRP1 CTDSP2 CTDSPL CTDSPL2 CTLA4 CTSG CTSK CUEDC1 CXCL1 CXCL8 CXXC5 CYB561A3 CYSTM1 DAG1 DBN1 DCAF6 DCBLD2 DDA1 DDIT4 DDIT4L DENND2D DEXI DIPK1B DLX1 DLX5 DUSP5 DUSP6 DYNC1I1 DYNLT3 EBF1 EBP EFNB2 EGR1 EGR3 EHBP1 EI24 ENC1 EPHA3 ERBB3 ERCC1 ERI1 ERO1B ETFB EYA1 FAHD1 FAM174B FAM3C FAT1 FAXC FBXO7 FCRLA FGFRL1 FHDC1 FLRT3 FMN2 FNTB FOSB FOXD2 FRMD4A FRMD6 FRMD8 FSCN1 FSTL5 FTH1 FXYD3 FXYD6 G6PD GAGE12B GAGE12C GAGE12D GAGE12E GAGE12F GAGE12H GAGE12I GAGE2A GAGE2C GAGE2E GAGE5 GAGE7 GAGE8 GALM GAS7 GBA1 GBE1 GBP1 GBP2 GCNT2 GCSAML GDF15 GINS2 GLB1L3 GLDC GLIPR1 GLMP GNG2 GNPTAB GPR137B GPR143 GSTO1 GTF2F2 GUCD1 GYPC H2BC21 HACD1 HACL1 HAUS8 HBP1 HDDC3 HEBP1 HERC5 HES1 HES6 HHAT HIBCH HLA-DMA HLA-DMB HLA-DPA1 HLA-DRA HLA-DRB1 HNMT HOXC8 HOXD1 HPDL HRK HTN1 ID1 IDH1 IER3 IFITM1 IGFBP5 IL1A IL1B INF2 INKA1 IQGAP2 IRF2BPL IRS2 ITGA3 ITGA4 ITGAV ITGB3 ITGB5 ITIH6 ITM2B ITPKB ITPR3 ITPRID2 JUN KAT2B KDM5B KLF11 KLHL24 KLHL29 KRT80 KRT81 LAD1 LAMA4 LAMB1 LAMB3 LAMC1 LEF1 LIF LONRF1 LOXL3 LRATD2 LSM10 LTBP3 LYSET LYST MACIR MAD2L1 MAGED1 MAMDC2 MAP1B MAP2 MAP4K5 MARCKSL1 MATN2 METTL9 MFSD12 MGST1 MIA MITF MLANA MLLT11 MLPH MME MMP16 MMP9 MOSMO MOXD1 MPZ MRPL44 MRPS6 MT1A MT2A MUC1 MVP MXD4 MYADM MZF1 NAB1 NAP1L5 NARS2 NBEA NBL1 NBPF10 NBPF20 NCSTN NDRG1 NECTIN3 NFE2 NFKB1 NIPAL3 NKIRAS1 NLGN1 NLGN2 NOAZFP NOPCHAP1 NOTCH1 NOX4 NPAS1 NR4A2 NRP1 NT5DC3 NTAQ1 NTM OCA2 OLFML2A OLFML3 P2RX6 P4HA1 P4HA2 PAM PC PCBP4 PCDH7 PCMTD2 PDE7B PDLIM7 PFKFB4 PHACTR1 PHLDB1 PI15 PINK1 PLAT PLAUR PLCB1 PLEKHA4 PLK2 PLOD1 PLP1 PLPP3 PLSCR1 PLXNB3 PMEPA1 PMP2 PNLIPRP3 POLR2A POLR3G PPARG PPARGC1A PPFIBP2 PPP1R14C PPP1R18 PPP2R2B PRDM7 PRKCB PRR5 PRSS23 PSEN2 PSG4 PSG7 PTPN12 PTPN13 PXYLP1 RAB27A RAB32 RAB38 RAB3IL1 RAB7B RARA RASGRP3 RDH8 RECK RENBP RFLNB RFTN2 RFX5 RGS12 RGS20 RHBDF1 RHOB RHOC RHOJ RLBP1 RNF103 RNF150 RNLS ROCK2 RPP25 RPS6KA5 RRAGD RTKN RTN4 RTN4R RXRG S100A1 S100A13 S100A3 S100A4 S100A6 SASH1 SAT1 SCARB1 SCCPDH SDC2 SDHAF3 SEMA3A SEMA3B SEMA3C SEMA6A SEMA6B SERINC3 SERPINA5 SERPINB6 SERPINB8 SERPIND1 SERPINH1 SERTAD1 SESN3 SETDB2 SEZ6L2 SH2B3 SH3BP4 SH3D19 SH3PXD2A SHC1 SHC4 SHISA2 SHROOM2 SIDT2 SIPA1L2 SIRPA SKP2 SLAIN1 SLAMF9 SLC12A2 SLC15A4 SLC16A10 SLC16A3 SLC16A4 SLC18A1 SLC19A3 SLC1A4 SLC20A1 SLC25A15 SLC25A24 SLC25A42 SLC26A2 SLC2A1 SLC2A10 SLC2A3 SLC35F1 SLC38A2 SLC38A6 SLC39A11 SLC44A2 SLC45A2 SLC5A3 SLCO2B1 SMAGP SMYD3 SNAI2 SNCA SNRPB2 SNTB1 SNX8 SOX4 SPACA3 SPATA31A1 SPATA31A6 SPATA31A7 SPATS1 SPC24 SPINK1 SPOCD1 SPOCK1 SPRED1 SPRR2D SPRR2F SPRY2 SPRY4 SRGN SRPX2 SRRM2 SSBP2 STARD10 STARD13 STEAP1 STK32A STOM STX7 SUB1 SVIL SYNC SYNM TAFA3 TANC1 TBC1D7 TBX3 TBXAS1 TCN1 TDRD3 TENT5A TEX30 TF TFAP2A TFAP2C TFF3 TFPI2 TGDS TGFA TGFBI TGFBR2 TGM2 TIGD2 TIMP1 TIMP3 TIPARP TM4SF19 TMEM138 TMEM267 TMEM45A TNFAIP3 TNFAIP6 TNFRSF14 TNFRSF19 TNFRSF1A TNFRSF21 TNIK TNS3 TPM2 TRAK2 TRIB1 TRIM4 TRIM51 TRIM63 TRIM9 TRIP12 TSC22D1 TSPAN10 TSPAN13 TTC3 TTYH2 TUBB2B UBL3 UCN2 UGT8 ULK1 UPP1 USE1 VCL VEGFB VGLL4 WLS WWTR1 XAGE1B XPO5 YIPF3 YPEL2 ZCCHC24 ZFP36L1 ZFYVE16 ZMIZ1 ZNF280A ZNF827 ZP1 ZYX
Column: 41598_2017_11366_MOESM2_ESM.xls-MM649_shMITF_UP_AND_DOWN-Symbol
Caption: MITF and BRN2 transcriptional control were differentially expressed in individual cell lines (Supplementary Tables **S1**)  Supplementary Table S1

Genes (566): ABHD2 ABHD6 ACOT7 ACP5 ACSL4 ADAM19 ADARB1 ADD3 ADGRG6 ADRB2 AHR AKAP12 ALCAM ALDH1A3 ALDH1B1 ALDH3A2 AMDHD2 ANAPC13 ANGPTL2 ANGPTL4 ANGPTL7 ANKRD9 ANKS1A ANXA1 APOD APOLD1 ARMCX2 ARNT2 ART3 ASAH1 ATP1B1 ATP6V0B ATRN AURKB AXL B4GALT6 BCAN BCAS4 BCL6 BHLHE40 BHLHE41 BICD1 BLVRA BNC2 BOLA2 BRSK1 BTG1 C1QTNF1 CABLES1 CADM4 CAPN5 CAPS CARD16 CASP1 CASP9 CAVIN1 CAVIN3 CBX6 CCN2 CCNA2 CD68 CD74 CDC25A CDC42EP5 CDCA7 CDH1 CDH19 CDH2 CDH7 CDK19 CDK2 CDK5R1 CDKN1A CDKN1C CDKN3 CDS2 CEACAM1 CEBPD CEMIP2 CES1 CHCHD6 CHD4 CLASP1 CLEC2D CLIC4 CLIP3 CMTM5 COASY COG5 COL11A1 COL13A1 COL4A1 COL5A2 COL8A1 COTL1 CPA2 CPEB1 CPN1 CPOX CRIP2 CSF2RA CSPG4 CSRNP1 CSRP1 CTDSP2 CTDSPL CTDSPL2 CTLA4 CTSG CTSK CUEDC1 CXCL1 CXCL8 CXXC5 CYB561A3 DAG1 DBN1 DCAF6 DCBLD2 DDA1 DDIT4 DDIT4L DENND2D DEXI DIPK1B DLX1 DLX5 DUSP5 DUSP6 DYNC1I1 DYNLT3 EBF1 EBP EFNB2 EGR1 EGR3 EHBP1 EI24 ENC1 EPHA3 ERBB3 ERCC1 ERI1 ERO1B ETFB EYA1 FAHD1 FAM174B FAM3C FAT1 FBXO7 FCRLA FGFRL1 FHDC1 FLRT3 FMN2 FNTB FOSB FOXD2 FRMD4A FRMD6 FRMD8 FSCN1 FSTL5 FTH1 FXYD3 FXYD6 G6PD GAGE12B GAGE12C GAGE12D GAGE12E GAGE12F GAGE12H GAGE12I GAGE2A GAGE2C GAGE2E GAGE5 GAGE7 GAGE8 GALM GAS7 GBA1 GBE1 GBP1 GBP2 GCNT2 GDF15 GINS2 GLB1L3 GLDC GLIPR1 GNG2 GNPTAB GPR137B GPR143 GSTO1 GTF2F2 GYPC H2BC21 HACD1 HACL1 HAUS8 HBP1 HDDC3 HEBP1 HERC5 HES1 HES6 HHAT HIBCH HLA-DMA HLA-DMB HLA-DPA1 HLA-DRA HLA-DRB1 HNMT HOXC8 HOXD1 HPDL HRK HTN1 ID1 IDH1 IER3 IFITM1 IGFBP5 IL1A IL1B IQGAP2 IRS2 ITGA3 ITGA4 ITGAV ITGB3 ITGB5 ITIH6 ITM2B ITPKB ITPR3 ITPRID2 JUN KAT2B KDM5B KLF11 KLHL24 KLHL29 KRT80 KRT81 LAD1 LAMA4 LAMB1 LAMB3 LAMC1 LEF1 LIF LONRF1 LOXL3 LRATD2 LSM10 LTBP3 LYST MAD2L1 MAGED1 MAMDC2 MAP1B MAP2 MAP4K5 MARCKSL1 MATN2 METTL9 MGST1 MIA MITF MLANA MLLT11 MLPH MME MMP16 MMP9 MOXD1 MPZ MRPL44 MRPS6 MT1A MT2A MUC1 MVP MXD4 MYADM MZF1 NAB1 NAP1L5 NARS2 NBEA NBL1 NBPF10 NBPF20 NCSTN NDRG1 NECTIN3 NFE2 NFKB1 NIPAL3 NKIRAS1 NLGN1 NLGN2 NOAZFP NOTCH1 NOX4 NPAS1 NR4A2 NRP1 NT5DC3 NTAQ1 NTM OCA2 OLFML2A OLFML3 P2RX6 P4HA1 P4HA2 PAM PC PCBP4 PCDH7 PCMTD2 PDE7B PDLIM7 PFKFB4 PHACTR1 PHLDB1 PI15 PINK1 PLAT PLAUR PLCB1 PLEKHA4 PLK2 PLOD1 PLP1 PLPP3 PLSCR1 PLXNB3 PMEPA1 PMP2 PNLIPRP3 POLR2A POLR3G PPARG PPARGC1A PPFIBP2 PPP1R14C PPP1R18 PPP2R2B PRDM7 PRKCB PRR5 PRSS23 PSEN2 PSG4 PSG7 PTPN12 PTPN13 PXYLP1 RAB27A RAB32 RAB38 RAB3IL1 RAB7B RARA RASGRP3 RDH8 RECK RENBP RFLNB RFTN2 RFX5 RGS12 RGS20 RHBDF1 RHOB RHOC RHOJ RLBP1 RNF103 RNF150 ROCK2 RPP25 RPS6KA5 RRAGD RTKN RTN4 RTN4R RXRG S100A1 S100A13 S100A3 S100A4 S100A6 SASH1 SAT1 SCARB1 SCCPDH SDC2 SDHAF3 SEMA3A SEMA3B SEMA3C SEMA6A SEMA6B SERINC3 SERPINA5 SERPINB6 SERPINB8 SERPIND1 SERPINH1 SERTAD1 SESN3 SETDB2 SEZ6L2 SH2B3 SH3BP4 SH3D19 SH3PXD2A SHC1 SHC4 SHISA2 SHROOM2 SIDT2 SIPA1L2 SIRPA SKP2 SLAIN1 SLAMF9 SLC12A2 SLC15A4 SLC16A10 SLC16A3 SLC16A4 SLC18A1 SLC19A3 SLC1A4 SLC20A1 SLC25A15 SLC25A24 SLC25A42 SLC26A2 SLC2A1 SLC2A10 SLC2A3 SLC35F1 SLC38A2 SLC38A6 SLC39A11 SLC44A2 SLC45A2 SLC5A3 SLCO2B1 SMAGP SMYD3 SNAI2 SNCA SNRPB2 SNTB1 SNX8 SOX4 SPACA3 SPATA31A1 SPATA31A6 SPATA31A7 SPATS1 SPC24 SPINK1 SPOCD1 SPOCK1 SPRED1 SPRR2D SPRR2F SPRY2 SPRY4 SRGN SRPX2 SRRM2 SSBP2 STARD10 STARD13 STEAP1 STK32A STOM STX7 SUB1 SVIL SYNC SYNM TAFA3 TANC1 TBC1D7 TBX3 TBXAS1 TCN1 TDRD3 TENT5A TF TFAP2A TFAP2C TFF3 TFPI2 TGDS TGFA TGFBI TGFBR2 TGM2 TIGD2 TIMP1 TIMP3 TIPARP TM4SF19 TMEM138 TMEM45A TNFAIP3 TNFAIP6 TNFRSF14 TNFRSF19 TNFRSF1A TNFRSF21 TNIK TNS3 TPM2 TRAK2 TRIB1 TRIM4 TRIM51 TRIM63 TRIM9 TRIP12 TSC22D1 TSPAN10 TSPAN13 TTC3 TTYH2 TUBB2B UBL3 UCN2 UGT8 ULK1 UPP1 USE1 VCL VEGFB VGLL4 WLS WWTR1 XAGE1B XPO5 YIPF3 YPEL2 ZCCHC24 ZFP36L1 ZFYVE16 ZMIZ1 ZNF280A ZNF827 ZP1 ZYX
Column: 41598_2017_11366_MOESM2_ESM.xls-MM649_shMITF_UP_AND_DOWN-ILMN_Gene
Caption: MITF and BRN2 transcriptional control were differentially expressed in individual cell lines (Supplementary Tables **S1**)  Supplementary Table S1

Genes (616): ABCB10 ABHD2 ABRACL ABTB1 ACAD11 ACOT7 ACTB ADAM19 ADAMTS9 ADAR AFG2B AGPAT1 AIF1L AIM2 AKAP13 AKR1B10 AKR1C3 AKR7A3 ALDH4A1 ALDOC ALK ALYREF ANAPC13 ANG ANKRA2 ANKRD28 ANKRD37 ANO1 ANTXR1 ANXA5 AOX1 APH1B API5 APOBEC3B APOD ARAP3 ARHGDIB ARHGEF3 ARL14 ARL4A ARL6IP1 ASCC2 ASF1B ATG16L1 ATP23 ATP5MK AURKA AURKB AVL9 BBS2 BCL2L1 BCL6 BFAR BIRC3 BIRC5 BMI1 BMP2 BNIP3L BRSK1 BUB3 C12orf43 C19orf12 C4BPA C6orf62 C9orf40 CADM4 CALM1 CAPS CARHSP1 CASP4 CAV1 CBL CCL20 CCL5 CCNA2 CCNB1 CCNF CD163L1 CD44 CD68 CD9 CD96 CDC20 CDC25A CDC42SE2 CDCA3 CDCA5 CDCA8 CDKN3 CEACAM1 CENPA CENPF CGGBP1 CHST14 CILK1 CLDN12 CLEC11A CLPTM1 CLTA CMAS CMTM7 CNIH2 CNN3 CNOT6 CNRIP1 COASY COL1A2 COL22A1 COL4A5 CORO1C COXFA4L3 CPA4 CPNE3 CPNE8 CRELD2 CRK CRKL CS CSF2RA CSNK1D CST1 CTDSPL CTDSPL2 CTHRC1 CTNNAL1 CTSL CUX1 CXCL1 CXCL10 CXCL2 CXCL8 CXorf38 CYB5R2 CYP4B1 DBNL DCN DCTD DDA1 DDX47 DENND5B DEPDC7 DHRS2 DIABLO DIAPH3 DIP2A DKK1 DLGAP5 DMRT2 DNM1L DPH3 DPP7 DPYD DUSP5 E2F6 EBF3 EBPL EDNRB EFEMP1 EFNB2 EFR3A EGR2 EHD4 EI24 EIF3E EIF4G1 ELOB ERCC1 ERI1 ERMP1 ERRFI1 ETS1 EXOSC8 EXTL3 F2R FABP5 FAM219B FAM3C FAM78B FAM89B FBXO5 FBXO8 FCRLA FGF13 FGFR3 FNDC3A FOSB FOXD1 FSTL3 FZD8 GABARAPL1 GADD45A GAGE12D GAGE5 GET1 GLB1 GLIPR1 GLS GLUD1 GMFB GNA13 GOLGB1 GPX7 GRB14 GRINA GRK5 GRN GSK3B GTF2F2 GTPBP8 H1-0 H2BC12 H2BC5 H3-3B HAPLN1 HBP1 HHEX HIPK2 HLA-A HLA-DQA1 HLA-DRB3 HLA-DRB4 HMGB1 HMGB2 HMGN2 HMMR HNRNPH3 HNRNPUL2 HOXC8 HPCAL1 HSPB8 HTATIP2 ID1 ID2 IDH2 IDI1 IDS IFI27L2 IFI44 IFIT1 IFIT2 IFIT3 IFITM2 IFITM3 IFNGR2 IGFBP3 IKBIP IL13RA2 IL1A IL1B IL1RAPL1 IL24 IL27RA IL37 IL6 IP6K1 IRF1 ISG15 ISG20 ISY1 ITGA1 JPT1 KCNMA1 KDM5B KIAA0319L KIAA1549L KIAA2013 KIF11 KIF14 KIF20A KIF22 KIFC1 KLK6 KPNA3 KPNA6 KYNU L3HYPDH LAMA4 LAMB2 LAMB3 LASP1 LCN2 LCP1 LEF1 LETMD1 LGALS3 LHX2 LIF LIMCH1 LIX1L LLGL1 LMNB1 LMNB2 LPAR1 LPL LPXN LRRC49 LY6E LY96 LYPD6B LYRM7 MAD2L1 MAFB MANSC1 MAP1LC3B MAP2K3 MAP3K11 MATN2 MBTPS1 MCM10 MCM2 MCM4 MCM5 MED10 METTL17 MGAT2 MGP MIX23 MLKL MMD MMP1 MNS1 MOAP1 MPRIP MRGPRX4 MRPL38 MRPS25 MSI2 MSRB2 MTCL2 MTCP1 MTDH MTHFD1L MTMR11 MYO5A MZF1 NAA15 NAGPA NAP1L1 NCAPD2 NCBP2 NDRG3 NECAB1 NECAP2 NEK6 NFATC2IP NFKBIA NFKBIZ NKIRAS2 NOX4 NREP NT5DC2 NT5E NTSR1 NUMB NUP160 NUSAP1 OASL OAZ2 OCA2 OIP5 OLFML3 P3H4 P4HA2 PABIR2 PABPC1L PAGR1 PANK1 PARP1 PARP4 PCGF2 PCLAF PCOLCE PDE5A PDLIM7 PDPR PFKFB4 PHF21A PHLDA2 PHLDB2 PI15 PI3 PIMREG PKM PKMYT1 PLA2G7 PLAAT4 PLAUR PLEK2 PLTP POGLUT3 POLD1 POLR1D POM121C POMGNT2 POTEF PPM1E PPME1 PPP1CA PPP1R21 PPP2R3C PPP4R1 PRC1 PROSER1 PRR4 PSMA2 PSME3 PSRC1 PTPRF PTRHD1 PTTG1IP PURA PXYLP1 QDPR RAB13 RAB2A RAB38 RAB8B RAD23B RAD51AP1 RAP2C RAVER1 RBCK1 RBL2 RBMS1 RCN1 RFC2 RFC4 RGMB RGS17 RGS2 RHOU RIMOC1 RIOK3 RMDN3 RNASEH1 RNASEH2A RNF128 RNF144A RNF175 RO60 RPL13A RPS29 RPS6KB1 RPS6KC1 RPSA RRAS RRM2 RSRC1 RTCA RTN4 S100A1 S100A13 SAC3D1 SAE1 SAPCD2 SCARB1 SCG5 SDC1 SEH1L SERPINB2 SERPINB7 SERPINB8 SERPIND1 SERTAD1 SF3B2 SFXN4 SH2B3 SH3KBP1 SH3PXD2A SHISA2 SHISA5 SIGMAR1 SIVA1 SKA2 SKAP2 SKP2 SLAMF9 SLC11A2 SLC12A2 SLC16A6 SLC18B1 SLC24A3 SLC25A24 SLC35B4 SLC4A7 SLC7A11 SLC7A5 SMAGP SMARCC1 SMARCD1 SMG7 SMPDL3A SNRNP25 SNRPD1 SNTB1 SNU13 SOCS2 SOD2 SORCS1 SP110 SPANXA1 SPANXA2 SPANXB1 SPANXD SPRY4 SPRYD3 SPSB3 SREBF1 SRPRA SRPX2 SRSF3 SS18 SSBP2 SSRP1 SSX1 SSX2 SSX4B ST8SIA5 STARD7 STC1 SUB1 SUMF1 SURF4 TAC1 TACC3 TAFA2 TANK TAPBPL TBC1D9B TBPL1 TBX3 TBXAS1 TCF3 TCN1 TECR TELO2 TFPI TGM2 THBS1 TINF2 TIPARP TIPRL TK1 TM7SF3 TMBIM6 TMED9 TMEM109 TMEM117 TMEM132A TMEM205 TMEM244 TMEM45A TMEM59L TMTC3 TMX3 TNC TNFRSF11B TNFRSF19 TNPO1 TOMM22 TOMM34 TOP2A TPX2 TRAF1 TRAM2 TREM1 TRIB1 TRIM24 TRIM28 TRIM51 TRIP13 TRIP6 TRNT1 TROAP TSPY2 TTL TUBA1A TUBA1C TUBB2B TUBB4B TWF1 TYMS UBE2E2 UBE2F UBE2V2 UBFD1 UBL3 UGT2B7 UHRF1 ULK1 USP14 USP39 VAMP4 VAMP8 VEGFA VGF VIPR1 WARS1 WDR41 WDR83OS WEE1 WFDC3 WIPI1 WTAP XAGE1B XBP1 XPO5 ZC3HAV1 ZDHHC4 ZDHHC6 ZFP36L1 ZNF775 ZNF791 ZP1 ZSWIM4 ZYX
Column: 41598_2017_11366_MOESM2_ESM.xls-HT144_shMITF_UP_AND_DOWN-Symbol
Caption: MITF and BRN2 transcriptional control were differentially expressed in individual cell lines (Supplementary Tables **S1**)  Supplementary Table S1

Paper: PMC5589904 (part 1 of 4)
